Gene lists read by software from the paper's tables and supplementary files (Rummagene). Names were converted to human gene symbols, whatever the organism studied; row order is not kept.

Genes (5): CCL2, GAPDH, IL10, IL11, IL6
Column: 40824_2021_Article_228.nxml--Gene
Caption: a Maxime RT preMix kit (iNtRON Biotechnology) containing 2.5 U i-Star™ Taq DNA polymerase, **1**  Genes used for RT-PCRIL-1βTNF-αIL-6CCL2IL-11TGF-β1IL-10Arg1GAPDH

Paper: PMC8404285
